Source: Rummagene, which extracts columns of genes from supplementary tables. Genes are given as human symbols even where the study used another organism, and not in the table's order.

Genes (439): ABCC8, ABCC9, ADAM23, ADAM28, ADAMTS1, ADAMTS9, ADAMTSL3, ADARB2, ADGRL3, ADRA1A, AEBP1, AGBL1, AGR2, ALK, AMOT, ANGPT1, ANO4, AOAH, APBB1IP, APOB, ARHGAP15, ARHGAP29, ARPP21, ASB4, ASCL1, ASIC4, ASTN2, ATOH8, ATP13A4, AVPR1B, BCHE, BEST3, BGN, BMP5, BMP6, C1orf115, C6orf118, C7, C8orf34, CA12, CA8, CADM2, CALCRL, CCDC39, CCDC68, CCDC88C, CCK, CCN3, CD109, CD53, CD74, CD9, CDH12, CDH22, CDH6, CDH7, CDH8, CEL, CFH, CGA, CHGA, CHST9, CIITA, CLCNKA, CLIC4, CLMP, CNR1, CNTN5, CNTNAP2, CNTNAP4, COCH, COL12A1, COL19A1, COL21A1, COL22A1, COL25A1, COL4A1, COL4A2, COL6A1, COL6A2, COL6A3, COL8A1, CORIN, CORO2A, CPED1, CPNE4, CRHR1, CRIM1, CRISPLD2, CRTAC1, CSF1R, CSMD2, CSMD3, CTNNA3, CTSH, CTTNBP2, CTXND1, CUX2, CXCR4, DACH2, DCC, DCN, DGKK, DHRS3, DIO2, DKK2, DLGAP1, DLGAP2, DNAH11, DNAH5, DOCK10, DOCK2, DRD2, EBF1, EDIL3, EDN3, EFEMP1, EFNB2, ELAVL3, ELMOD1, ENPEP, EPB41L4A, EPHA5, EPHA6, EPHA7, EPS8, ESR1, EYA4, FAM135B, FAM163A, FAT3, FBLN1, FFAR4, FGF7, FGFR3, FHL2, FHOD3, FLI1, FLRT2, FMNL1, FOXC1, FOXL2, FOXP2, FRAS1, FSHB, FSTL4, FSTL5, FYB1, GABRE, GAL, GALNT14, GALR1, GH1, GHRHR, GJB7, GLRA3, GNRHR, GPC4, GPC5, GPHRA, GPR149, GRB14, GREM2, GRHL2, GRIA1, GRIA4, GRIK2, GRIK3, GRM5, GUCY1A1, HCLS1, HES6, HIF3A, HLA-DPA1, HLA-DPB1, HLA-DRA, HLA-DRB1, HLA-E, HMCN1, HMGA2, HPSE2, HS6ST2, HSPG2, HTR2C, HTR4, HUNK, IFITM3, IGFBP3, IGFBP4, IGFBP5, IGFBP7, IGSF21, IKZF1, IL18, IL1RAPL1, INPP5D, IQCJ-SCHIP1, IQGAP2, IRS4, ITGA2, ITGA4, ITGA6, ITGA8, ITGB6, KCNAB1, KCNB1, KCND2, KCND3, KCNH5, KCNH7, KCNIP4, KCNK3, KCNMB2, KCNT2, KHDRBS2, KIAA1549L, KIF26B, KLHL1, LAMA2, LAMA4, LAMC3, LAPTM5, LCP2, LDB2, LEPR, LGI1, LGR5, LHB, LHX2, LHX3, LMX1A, LOXHD1, LRP4, LRRC4C, LRRTM3, LRRTM4, MAMLD1, MAP3K8, MAPK4, MARCHF1, MARCHF11, MC2R, MDGA2, MEGF11, MFAP3L, MGAT4C, MGP, MLXIPL, MMP23B, MNX1, MOXD1, MPPED1, MSR1, MYL9, MYO15A, MYO16, MYO1B, MYO1F, MYO3A, MYO3B, NCAM2, NCKAP1L, NEFL, NEFM, NELL1, NEURL1B, NFIB, NHSL1, NID1, NKX2-1, NLGN1, NLGN4X, NR2F1, NR5A1, NRG1, NRK, NRP2, NTNG1, NTRK3, NXPH1, OLFM3, OPCML, OTOS, PAH, PAMR1, PCP4L1, PCSK1, PDE4B, PDE8B, PDGFRA, PDGFRB, PGM5, PGR, PID1, PIEZO2, PIK3R5, PITX2, PLA2G7, PLA2R1, PLAGL1, PLCL1, PLPP3, POMC, PPFIA2, PPP1R13L, PPP1R1C, PRELP, PRICKLE1, PRKG1, PRL, PRR16, PTPRC, PTPRD, PTPRO, PTPRR, PTPRT, PTPRZ1, QDPR, RAB27B, RAB31, RAB3B, RAPGEF5, RASAL1, RASEF, RAX, RBFOX1, RBP4, RCSD1, RGCC, RGS1, RGS17, RGS7BP, RHBDF2, RIN3, ROBO1, ROBO2, RXRG, RYR3, S1PR3, SAMSN1, SCGN, SCML4, SCN1A, SCN9A, SCUBE2, SEMA3A, SEMA3C, SEMA6A, SEPTIN14, SERPING1, SERPINI2, SERTM1, SGCD, SHISA9, SHROOM4, SIX6, SLA, SLC10A4, SLC16A12, SLC24A2, SLC24A3, SLC25A48, SLC27A2, SLC2A9, SLC38A11, SLC40A1, SLC6A15, SLC6A17, SLC7A2, SLC8B1, SLCO1C1, SLCO2B1, SLIT1, SLITRK1, SLPI, SMOC1, SNCAIP, SORD, SPARC, SPIRE2, SRGN, SRRM4, SSTR2, ST18, ST3GAL6, STAC, STEAP4, STMN2, STRIP2, STUM, SUSD4, SV2B, SVEP1, SYN2, SYN3, SYT1, SYTL3, TAGLN, TBX19, TBXAS1, TCERG1L, TDO2, TFPI, TGFBR2, TGFBR3L, TGM2, THSD7A, TLE4, TLL1, TLR2, TMC2, TMEM132B, TMEM158, TMEM266, TNFRSF1B, TRPC3, TRPC7, TRPM3, TSHB, TSHZ2, TSPAN2, TSPEAR, TTN, TWIST2, UACA, UGT2A1, VASH2, VAT1L, VAV3, VCAN, VIPR2, VSTM1, VWA5B1, WDR49, WIF1, ZEB2, ZFP36L1, ZNF697, ZNF804B
Column: Table2.xlsx-GES50-Gene

Genes (837): A2M, ABCA13, ABCA6, ABCC3, ABCC8, ABCC9, ABTB3, ACSL1, ACVR1B, ACVR1C, ADAM23, ADAM28, ADAMTS1, ADAMTS2, ADAMTS9, ADAMTSL3, ADARB2, ADCY2, ADCY3, ADGRL3, ADM, ADRA1A, AEBP1, AFF3, AGBL1, AGR2, AHNAK, AIM2, AK5, AKNA, ALCAM, ALK, AMOT, ANGPT1, ANK1, ANO4, ANTXR2, ANXA2, AOAH, APBA2, APBB1IP, APOB, APOE, ARC, ARHGAP10, ARHGAP15, ARHGAP20, ARHGAP29, ARHGAP31, ARHGAP36, ARHGEF28, ARK2C, ARL4C, ARPP21, ASAP3, ASB4, ASCL1, ASIC4, ASTN2, ATOH8, ATP10A, ATP13A4, ATP1A2, ATP1A3, ATP2B2, ATP6V1C2, ATP8B1, ATP8B4, AVPR1B, BCAT1, BCHE, BEST3, BGN, BICDL1, BMP5, BMP6, BMPER, BNC2, C1R, C1S, C1orf115, C3, C6orf118, C7, C8orf34, CA12, CA8, CACNA1A, CACNA1D, CACNA2D2, CACNG2, CADM2, CADPS, CALCRL, CAMKK1, CASZ1, CAT, CCDC39, CCDC68, CCDC69, CCDC88C, CCK, CCN3, CD109, CD53, CD74, CD9, CDH1, CDH11, CDH12, CDH20, CDH22, CDH6, CDH7, CDH8, CDKN1C, CDYL2, CEL, CELF3, CEP128, CFAP95, CFH, CGA, CHGA, CHRNE, CHST15, CHST8, CHST9, CIITA, CITED1, CLCNKA, CLDN11, CLDN7, CLEC2D, CLIC4, CLMP, CLSTN2, CLTCL1, CMIP, CNKSR3, CNR1, CNTN5, CNTNAP2, CNTNAP4, CNTNAP5, COCH, COL11A1, COL12A1, COL19A1, COL1A1, COL1A2, COL21A1, COL22A1, COL25A1, COL28A1, COL4A1, COL4A2, COL4A3, COL4A4, COL5A1, COL6A1, COL6A2, COL6A3, COL6A6, COL8A1, CORIN, CORO2A, CP, CPED1, CPNE4, CPVL, CRACD, CRB1, CRHR1, CRIM1, CRISPLD2, CRTAC1, CRYBG3, CRYM, CSF1R, CSGALNACT1, CSMD2, CSMD3, CTNNA3, CTSH, CTTNBP2, CTXND1, CUX2, CXCL14, CXCR4, CYBA, CYP46A1, DAAM2, DACH1, DACH2, DCC, DCN, DENND3, DGKB, DGKK, DHRS3, DIO2, DKK2, DLC1, DLGAP1, DLGAP2, DLK1, DNAH11, DNAH5, DOCK10, DOCK2, DOCK8, DPYSL3, DPYSL5, DRD2, DUSP18, EBF1, EDDM13, EDIL3, EDN3, EDNRB, EEF1A2, EFEMP1, EFNB2, EGFR, ELAVL2, ELAVL3, ELAVL4, ELMOD1, ELOVL2, ENG, ENPEP, ENTREP1, EPAS1, EPB41L3, EPB41L4A, EPHA10, EPHA3, EPHA4, EPHA5, EPHA6, EPHA7, EPHB1, EPS8, EPS8L2, EPSTI1, ERBB4, ESR1, ETS1, EYA1, EYA4, EYS, FADS2, FAM107A, FAM110B, FAM135B, FAM163A, FASN, FAT3, FBLN1, FBLN7, FBN2, FFAR4, FGF10, FGF12, FGF7, FGFR2, FGFR3, FHL2, FHOD3, FILIP1, FLI1, FLRT2, FMNL1, FOXC1, FOXL2, FOXL2NB, FOXO1, FOXP2, FRAS1, FRMD3, FRMD4B, FRMD6, FRZB, FSHB, FSTL4, FSTL5, FUT9, FXYD6, FYB1, FYB2, GABRE, GABRG2, GABRG3, GADD45B, GAL, GALNT13, GALNT14, GALNT17, GALNT18, GALR1, GAREM1, GAS2, GFRA1, GH1, GHRHR, GJB7, GLI2, GLI3, GLRA3, GLRX, GLUL, GMPR, GNA14, GNG4, GNRHR, GPC3, GPC4, GPC5, GPC6, GPHRA, GPR137C, GPR149, GPR158, GPX3, GRAMD1B, GRB14, GREB1, GREM2, GRHL2, GRIA1, GRIA4, GRIK2, GRIK3, GRIP1, GRM5, GSDME, GSTT2B, GUCY1A1, HACD1, HCLS1, HCN1, HDAC9, HES6, HFM1, HIF3A, HIP1R, HLA-DPA1, HLA-DPB1, HLA-DRA, HLA-DRB1, HLA-E, HMCN1, HMGA2, HPN, HPSE2, HS6ST2, HS6ST3, HSPG2, HTATSF1, HTR2C, HTR4, HUNK, ID1, ID3, IFI16, IFITM2, IFITM3, IGDCC4, IGF2BP2, IGFBP3, IGFBP4, IGFBP5, IGFBP7, IGSF21, IKZF1, IL15, IL18, IL1R1, IL1RAPL1, IL4R, IL6R, INPP5D, IQCJ-SCHIP1, IQGAP2, IRS4, ITGA2, ITGA4, ITGA6, ITGA8, ITGB6, JAG1, KAZN, KCNAB1, KCNB1, KCNC2, KCND2, KCND3, KCNH1, KCNH5, KCNH7, KCNIP4, KCNK3, KCNMB2, KCNN2, KCNQ3, KCNT2, KCTD16, KHDRBS2, KHDRBS3, KIAA0319, KIAA1217, KIAA1549L, KIF26B, KIRREL1, KLHL1, KRT18, KY, LAMA2, LAMA3, LAMA4, LAMB2, LAMC3, LAPTM5, LCP2, LDB2, LEF1, LEPR, LGI1, LGR5, LGR6, LHB, LHX2, LHX3, LIFR, LINGO2, LITAF, LMX1A, LNX1, LOXHD1, LPAR6, LRP4, LRRC4C, LRRTM3, LRRTM4, LSAMP, LTBP4, LUZP2, MACROD2, MAML3, MAMLD1, MANF, MAOB, MAP3K8, MAPK4, MARCHF1, MARCHF11, MARCHF3, MARCHF4, MC2R, MCF2, MDFIC, MDGA2, MDK, MECOM, MEGF11, MFAP3L, MGAT4C, MGP, MLXIPL, MMD2, MMP23B, MNX1, MOXD1, MPPED1, MREG, MSR1, MT2A, MYL9, MYO15A, MYO16, MYO1B, MYO1F, MYO3A, MYO3B, MYT1L, NAV2, NCAM2, NCKAP1L, NDRG1, NEDD4L, NEFL, NEFM, NELL1, NELL2, NETO2, NEURL1B, NFATC2, NFIB, NHS, NHSL1, NID1, NKX2-1, NLGN1, NLGN4X, NNMT, NOD1, NOPCHAP1, NOS1AP, NPAS2, NPTX2, NR2F1, NR2F2, NR4A2, NR4A3, NR5A1, NRG1, NRG3, NRG4, NRK, NRP2, NRSN1, NRXN3, NTNG1, NTRK3, NXPH1, NYAP2, NYNRIN, OLFM3, OPCML, OSMR, OTOS, OVOL2, P2RY1, P3H2, P4HA2, PAH, PALD1, PALMD, PAMR1, PAPLN, PAPSS2, PCDH10, PCDH11X, PCOLCE2, PCP4L1, PCSK1, PDE10A, PDE11A, PDE1A, PDE3B, PDE4B, PDE7B, PDE8B, PDGFRA, PDGFRB, PDZRN3, PGCKA1, PGM5, PGR, PHACTR1, PHLDB2, PID1, PIEZO2, PIK3R5, PITX2, PKIB, PKNOX2, PLA2G7, PLA2R1, PLAGL1, PLBD2, PLCL1, PLD1, PLIN2, PLIN5, PLPP3, PLXNA4, POC1B, PODN, POMC, POU1F1, PPFIA2, PPP1R13L, PPP1R1C, PRELP, PREX2, PRICKLE1, PRKG1, PRKG2, PRL, PRLR, PRR16, PRRX1, PRSS23, PSD3, PSMA1, PTCHD1, PTN, PTP4A3, PTPRC, PTPRD, PTPRO, PTPRR, PTPRT, PTPRZ1, PURG, PWWP3B, QDPR, QPCT, RAB27B, RAB31, RAB3B, RANBP3L, RAPGEF5, RASAL1, RASD1, RASEF, RASGEF1B, RASGRP3, RAX, RBFOX1, RBM47, RBP4, RCN1, RCSD1, REDIC1, REEP1, RFX4, RGCC, RGS1, RGS17, RGS4, RGS7, RGS7BP, RHBDF2, RHBDL1, RHBDL3, RIIAD1, RIN3, RNASEH2C, RNF144B, RNF149, RNF150, RNF152, RNF175, ROBO1, ROBO2, ROR1, ROR2, RORB, RPGR, RPH3AL, RUNX1, RXRG, RYR2, RYR3, S100A11, S1PR3, SACS, SAMD4A, SAMSN1, SCARB1, SCD, SCG2, SCGN, SCML4, SCN1A, SCN9A, SCUBE2, SDF2L1, SEC14L5, SEMA3A, SEMA3C, SEMA5A, SEMA6A, SEPTIN14, SERPING1, SERPINI2, SERTM1, SEZ6L, SFRP2, SGCD, SGCZ, SGIP1, SGK1, SGSM1, SH3GL3, SHISA9, SHROOM4, SIDT1, SIX6, SLA, SLC10A4, SLC16A12, SLC24A2, SLC24A3, SLC24A4, SLC25A48, SLC26A5, SLC27A2, SLC27A6, SLC2A3, SLC2A9, SLC38A11, SLC38A2, SLC39A8, SLC40A1, SLC44A3, SLC44A5, SLC45A4, SLC6A15, SLC6A17, SLC7A2, SLC8A2, SLC8B1, SLCO1C1, SLCO2B1, SLCO5A1, SLIT1, SLITRK1, SLPI, SMAD9, SMOC1, SNAP25, SNCA, SNCAIP, SNTG1, SNTG2, SORBS1, SORCS2, SORCS3, SORD, SPAG6, SPARC, SPIRE2, SPSB4, SRGN, SRRM3, SRRM4, SSTR2, ST18, ST3GAL4, ST3GAL6, ST6GAL1, ST6GALNAC5, STAC, STARD4, STEAP4, STK17B, STMN2, STRIP2, STUM, SUSD4, SV2B, SVEP1, SYBU, SYK, SYN2, SYN3, SYT1, SYT10, SYT7, SYTL3, TAGLN, TAGLN3, TBX19, TBXAS1, TCERG1L, TDO2, TDRD9, TFEB, TFPI, TGFBR2, TGFBR3L, TGM2, THSD7A, TIAM1, TIGAR, TIMP1, TIMP3, TJP2, TLE4, TLL1, TLR2, TM7SF3, TMC2, TMEM108, TMEM132B, TMEM150C, TMEM158, TMEM266, TMOD1, TMSB4X, TNFRSF1B, TNR, TNS1, TOGARAM2, TOX, TRPC3, TRPC7, TRPM3, TSHB, TSHZ2, TSHZ3, TSPAN2, TSPEAR, TTN, TWIST2, UACA, UAP1, UCHL1, UGT2A1, USP43, VASH2, VAT1L, VAV3, VCAN, VDR, VEPH1, VIPR2, VSTM1, VWA5B1, WDR49, WDR86, WFDC2, WIF1, WRN, XDH, XKR4, XYLT1, ZDHHC9, ZEB2, ZFP36L1, ZNF697, ZNF704, ZNF804B
Column: Table2.xlsx-GES100-Gene

Genes (1193): A1BG, A2M, ABCA13, ABCA6, ABCC3, ABCC8, ABCC9, ABI3BP, ABLIM2, ABLIM3, ABTB3, ACOT7, ACSL1, ACVR1B, ACVR1C, ADAM23, ADAM28, ADAMTS1, ADAMTS2, ADAMTS9, ADAMTSL3, ADARB2, ADCY2, ADCY3, ADCYAP1R1, ADGRA3, ADGRL2, ADGRL3, ADIRF, ADM, ADRA1A, AEBP1, AFAP1, AFF3, AGBL1, AGR2, AHNAK, AIF1L, AIM2, AK5, AKAP12, AKNA, ALCAM, ALDH1A1, ALDH1A2, ALDH7A1, ALK, ALPK3, AMOT, AMPH, ANGPT1, ANK1, ANO4, ANTXR2, ANXA2, AOAH, AP1S3, AP3B1, APBA2, APBB1IP, APOB, APOE, AR, ARC, ARHGAP10, ARHGAP15, ARHGAP20, ARHGAP25, ARHGAP29, ARHGAP31, ARHGAP36, ARHGAP42, ARHGEF26, ARHGEF28, ARHGEF38, ARHGEF6, ARK2C, ARL4C, ARPP21, ASAP3, ASB4, ASCL1, ASIC4, ASTN2, ATOH8, ATP10A, ATP13A4, ATP1A2, ATP1A3, ATP2B2, ATP5MF, ATP6V1C2, ATP8B1, ATP8B4, AVPR1B, AXL, B4GALNT3, BCAT1, BCAT2, BCHE, BCL6, BEST3, BGN, BICDL1, BMP5, BMP6, BMPER, BMPR1B, BNC2, BRINP2, BTG3, C1R, C1S, C1orf115, C2CD2, C3, C6orf118, C7, C8orf34, CA10, CA12, CA8, CACNA1A, CACNA1B, CACNA1D, CACNA2D2, CACNG2, CADM2, CADPS, CALCRL, CALY, CAMK4, CAMKK1, CASZ1, CAT, CCDC39, CCDC68, CCDC69, CCDC88C, CCK, CCN3, CCSER1, CD109, CD53, CD74, CD9, CDH1, CDH11, CDH12, CDH18, CDH20, CDH22, CDH6, CDH7, CDH8, CDKN1C, CDKN2A, CDYL2, CEL, CELF3, CELSR1, CEP126, CEP128, CERCAM, CFAP47, CFAP92, CFAP95, CFH, CGA, CHGA, CHGB, CHMP1B, CHRNE, CHST15, CHST8, CHST9, CIITA, CITED1, CLCNKA, CLDN11, CLDN7, CLEC2D, CLIC4, CLMN, CLMP, CLSTN2, CLTCL1, CLVS1, CLVS2, CMIP, CNKSR3, CNN3, CNR1, CNTN1, CNTN5, CNTNAP2, CNTNAP4, CNTNAP5, COCH, COL11A1, COL12A1, COL18A1, COL19A1, COL1A1, COL1A2, COL21A1, COL22A1, COL25A1, COL28A1, COL4A1, COL4A2, COL4A3, COL4A4, COL5A1, COL5A2, COL6A1, COL6A2, COL6A3, COL6A6, COL8A1, CORIN, CORO2A, COX17, CP, CPED1, CPLX2, CPNE4, CPVL, CRACD, CRB1, CRHR1, CRIM1, CRISPLD2, CRTAC1, CRYBG3, CRYM, CSF1R, CSGALNACT1, CSMD2, CSMD3, CTNNA2, CTNNA3, CTSB, CTSH, CTSZ, CTTNBP2, CTXND1, CUX2, CXCL14, CXCR4, CYB5A, CYBA, CYP1B1, CYP46A1, DAAM2, DACH1, DACH2, DAPL1, DCC, DCHS2, DCN, DDAH1, DENND2A, DENND3, DGKB, DGKE, DGKH, DGKK, DHRS3, DIO2, DKK2, DLC1, DLGAP1, DLGAP2, DLK1, DNAH11, DNAH5, DNER, DOCK10, DOCK11, DOCK2, DOCK4, DOCK7, DOCK8, DPYSL3, DPYSL5, DRD2, DSP, DTX1, DUSP18, DYNLT3, EBF1, ECE1, ECE2, ECM2, ECT2L, EDDM13, EDIL3, EDN3, EDNRB, EEF1A2, EFEMP1, EFNB2, EGFR, ELAVL2, ELAVL3, ELAVL4, ELL2, ELMOD1, ELOVL2, EML5, EMP1, ENG, ENPEP, ENPP1, ENTREP1, ENTREP2, EPAS1, EPB41L3, EPB41L4A, EPCIP, EPHA10, EPHA3, EPHA4, EPHA5, EPHA6, EPHA7, EPHB1, EPS8, EPS8L2, EPSTI1, ERBB4, ERC2, ERICH3, ERN1, ESR1, ESRP1, ETS1, ETV1, ETV6, EYA1, EYA4, EYS, FADS2, FAM107A, FAM110B, FAM135B, FAM163A, FAM20A, FAM217B, FAM229B, FAM76A, FASN, FAT3, FBLN1, FBLN7, FBN2, FBXL7, FBXO32, FFAR4, FGF10, FGF12, FGF13, FGF7, FGFR2, FGFR3, FHL2, FHOD3, FILIP1, FLI1, FLNB, FLRT2, FMNL1, FN1, FOXC1, FOXL2, FOXL2NB, FOXO1, FOXP2, FRAS1, FRMD3, FRMD4A, FRMD4B, FRMD6, FRZB, FSHB, FSTL4, FSTL5, FUT9, FXYD6, FYB1, FYB2, FZD5, GABRE, GABRG2, GABRG3, GADD45B, GAL, GALNT10, GALNT12, GALNT13, GALNT14, GALNT17, GALNT18, GALR1, GAREM1, GAS2, GFRA1, GGT5, GH1, GHR, GHRHR, GJB7, GLI2, GLI3, GLRA3, GLRX, GLUL, GMPR, GNA14, GNAI1, GNG4, GNPTAB, GNRHR, GPC3, GPC4, GPC5, GPC6, GPHRA, GPR137C, GPR149, GPR158, GPX3, GRAMD1B, GRB10, GRB14, GREB1, GREM2, GRHL2, GRIA1, GRIA4, GRIK2, GRIK3, GRIP1, GRM5, GSDME, GSN, GSR, GSTT2B, GUCY1A1, GUCY1A2, GUCY1B1, GULP1, H2AC6, HACD1, HCLS1, HCN1, HDAC9, HES1, HES4, HES6, HFM1, HIF3A, HINT1, HIP1R, HLA-B, HLA-DPA1, HLA-DPB1, HLA-DRA, HLA-DRB1, HLA-E, HMCN1, HMGA2, HPN, HPSE2, HS6ST2, HS6ST3, HSP90B1, HSPA1A, HSPA5, HSPG2, HTATSF1, HTR2C, HTR4, HUNK, ID1, ID3, IFI16, IFITM2, IFITM3, IFTAP, IGDCC4, IGF2BP2, IGFBP2, IGFBP3, IGFBP4, IGFBP5, IGFBP6, IGFBP7, IGSF21, IKZF1, IL15, IL18, IL1R1, IL1RAPL1, IL4R, IL6R, INPP4B, INPP5D, INSR, IQCJ-SCHIP1, IQGAP2, IRAK3, IRS4, ISLR, ITGA1, ITGA2, ITGA4, ITGA6, ITGA7, ITGA8, ITGB6, ITGB8, ITPKB, ITPR1, ITPR2, JAG1, JAG2, JAM2, JPH4, KANK1, KAZN, KCNAB1, KCNB1, KCNB2, KCNC2, KCND2, KCND3, KCNH1, KCNH5, KCNH7, KCNIP4, KCNK3, KCNMB2, KCNN2, KCNN3, KCNQ3, KCNT2, KCTD16, KHDRBS2, KHDRBS3, KIAA0319, KIAA1217, KIAA1549L, KIAA2012, KIF26B, KIRREL1, KLF6, KLF9, KLHL1, KREMEN1, KRT10, KRT18, KRT8, KY, LAMA2, LAMA3, LAMA4, LAMB1, LAMB2, LAMC3, LANCL3, LAPTM5, LCP2, LDB2, LDHA, LDOC1, LEF1, LEPR, LGALS1, LGI1, LGR4, LGR5, LGR6, LHB, LHX2, LHX3, LIFR, LIN7A, LINGO2, LIPA, LITAF, LMNTD1, LMO2, LMO4, LMX1A, LNX1, LOXHD1, LPAR1, LPAR6, LPP, LRP1, LRP1B, LRP4, LRRC4C, LRRTM3, LRRTM4, LSAMP, LTBP2, LTBP4, LURAP1L, LUZP2, LYN, MACROD2, MAML3, MAMLD1, MANF, MAOB, MAP3K8, MAPK4, MARCHF1, MARCHF11, MARCHF3, MARCHF4, MAST1, MBP, MC2R, MCF2, MCOLN1, MCOLN3, MCTP1, MDFIC, MDGA2, MDK, MECOM, MEGF11, MFAP3L, MFGE8, MGAT4C, MGP, MICAL2, MKX, MLXIPL, MMD2, MMP23B, MNX1, MOXD1, MPPED1, MRC2, MREG, MSR1, MT1E, MT1X, MT2A, MTARC1, MTCL1, MTMR7, MXRA7, MYL9, MYO15A, MYO16, MYO1B, MYO1E, MYO1F, MYO3A, MYO3B, MYO7A, MYO9B, MYT1L, NAALAD2, NAV2, NAV3, NCAM1, NCAM2, NCKAP1L, NDNF, NDRG1, NDRG2, NDRG3, NDRG4, NDST3, NDUFB4, NECAB1, NEDD4L, NEFL, NEFM, NELL1, NELL2, NETO2, NEURL1, NEURL1B, NEXMIF, NFATC2, NFIB, NFIX, NFKBIZ, NHS, NHSL1, NHSL2, NID1, NIPAL2, NKAIN2, NKX2-1, NLGN1, NLGN4X, NNAT, NNMT, NOD1, NOPCHAP1, NOS1AP, NOTCH2, NPAS2, NPTX2, NR2F1, NR2F2, NR4A2, NR4A3, NR5A1, NR6A1, NRG1, NRG3, NRG4, NRK, NRP1, NRP2, NRSN1, NRXN1, NRXN3, NSG1, NTNG1, NTRK3, NUAK1, NXN, NXPH1, NYAP2, NYNRIN, OCIAD2, ODAD2, OLFM3, OPCML, OSBPL3, OSMR, OTOS, OVOL2, P2RY1, P3H2, P4HA2, PAH, PALD1, PALMD, PAMR1, PAPLN, PAPSS2, PARVA, PCBP3, PCDH10, PCDH11X, PCDH9, PCOLCE2, PCP4L1, PCSK1, PCSK5, PDE10A, PDE11A, PDE1A, PDE1C, PDE3A, PDE3B, PDE4B, PDE7A, PDE7B, PDE8B, PDE9A, PDGFD, PDGFRA, PDGFRB, PDLIM3, PDZD2, PDZRN3, PEX5L, PFKFB2, PGCKA1, PGM5, PGR, PHACTR1, PHACTR3, PHLDB2, PID1, PIEZO2, PIK3R5, PIP4K2A, PITX1, PITX2, PKIB, PKNOX2, PLA2G7, PLA2R1, PLAGL1, PLBD2, PLCB1, PLCD4, PLCH1, PLCL1, PLCL2, PLD1, PLD5, PLEKHG1, PLEKHG4B, PLEKHH2, PLIN2, PLIN5, PLPP3, PLS1, PLXDC2, PLXNA4, PMP22, POC1B, PODN, POMC, PON3, POU1F1, PPARD, PPFIA2, PPP1R13L, PPP1R1C, PPP2R2B, PPP4R4, PRDM16, PRELP, PREX1, PREX2, PRICKLE1, PRKAG2, PRKAR2B, PRKG1, PRKG2, PRL, PRLR, PRR16, PRRT2, PRRX1, PRSS23, PSD3, PSMA1, PSTPIP2, PTCHD1, PTK2B, PTN, PTP4A3, PTPDC1, PTPRB, PTPRC, PTPRD, PTPRO, PTPRR, PTPRT, PTPRZ1, PURG, PWWP3B, PXYLP1, QDPR, QPCT, RAB27B, RAB31, RAB3B, RAB3C, RAI14, RALYL, RANBP3L, RAPGEF1, RAPGEF5, RASAL1, RASD1, RASEF, RASGEF1B, RASGRP3, RAX, RBFOX1, RBFOX3, RBM47, RBMS3, RBP4, RBPMS, RCAN3, RCN1, RCSD1, REDIC1, REEP1, RFTN1, RFX2, RFX4, RGCC, RGS1, RGS11, RGS17, RGS4, RGS7, RGS7BP, RHBDF2, RHBDL1, RHBDL3, RHOB, RHOBTB1, RHOJ, RIIAD1, RIN3, RNASEH2C, RNASET2, RNF128, RNF144B, RNF149, RNF150, RNF152, RNF175, ROBO1, ROBO2, ROR1, ROR2, RORB, RPGR, RPH3AL, RPL36AL, RSPH1, RUNDC3B, RUNX1, RUNX1T1, RXRG, RYR2, RYR3, S100A11, S1PR3, SACS, SAMD11, SAMD3, SAMD4A, SAMSN1, SATB2, SCARB1, SCD, SCG2, SCG3, SCGN, SCML4, SCN1A, SCN2A, SCN3B, SCN9A, SCUBE2, SDF2L1, SDK1, SEC14L5, SEMA3A, SEMA3C, SEMA5A, SEMA6A, SEMA6D, SEPTIN14, SERPINF1, SERPING1, SERPINI2, SERTM1, SEZ6L, SFRP2, SGCD, SGCZ, SGIP1, SGK1, SGSM1, SH3GL3, SH3KBP1, SH3PXD2B, SHISA9, SHROOM4, SIDT1, SIX6, SLA, SLC10A4, SLC16A12, SLC16A2, SLC1A2, SLC24A2, SLC24A3, SLC24A4, SLC25A48, SLC26A5, SLC27A2, SLC27A6, SLC2A3, SLC2A9, SLC38A11, SLC38A2, SLC39A8, SLC40A1, SLC41A2, SLC44A3, SLC44A5, SLC45A4, SLC6A15, SLC6A17, SLC7A14, SLC7A2, SLC8A2, SLC8B1, SLC9A9, SLCO1C1, SLCO2B1, SLCO5A1, SLIT1, SLIT2, SLITRK1, SLPI, SMAD9, SMIM10L1, SMOC1, SNAP25, SNCA, SNCAIP, SNTG1, SNTG2, SORBS1, SORCS2, SORCS3, SORD, SOX2, SOX4, SOX9, SP100, SPAG16, SPAG6, SPARC, SPARCL1, SPIRE2, SPSB4, SQLE, SRGAP1, SRGAP2, SRGAP2B, SRGN, SRPX2, SRRM3, SRRM4, SSR4, SSTR2, ST18, ST3GAL4, ST3GAL6, ST6GAL1, ST6GALNAC3, ST6GALNAC5, STAC, STARD4, STEAP4, STK10, STK17B, STK32A, STMN2, STOM, STRIP2, STUM, SULF2, SULT1C2, SUSD4, SV2B, SVEP1, SWAP70, SYBU, SYK, SYN2, SYN3, SYNPO2, SYT1, SYT10, SYT16, SYT7, SYTL3, TAGLN, TAGLN3, TBC1D8, TBX19, TBX3, TBXAS1, TCERG1L, TCF7L1, TDO2, TDRD9, TENM2, TFDP2, TFEB, TFPI, TGFB2, TGFBR2, TGFBR3, TGFBR3L, TGM2, THBS1, THBS4, THSD7A, TIAM1, TIAM2, TIGAR, TIMP1, TIMP3, TJP2, TLE4, TLL1, TLR2, TM7SF3, TMC2, TMCC3, TMEM108, TMEM132B, TMEM132D, TMEM150C, TMEM158, TMEM196, TMEM266, TMEM45A, TMEM47, TMEM61, TMOD1, TMSB10, TMSB4X, TNFRSF1B, TNR, TNS1, TOGARAM2, TOX, TOX2, TPM1, TRDN, TRIM22, TRIM36, TRPC3, TRPC7, TRPM3, TSHB, TSHZ2, TSHZ3, TSPAN14, TSPAN2, TSPEAR, TTC39B, TTC39C, TTN, TUB, TWIST2, UACA, UAP1, UCHL1, UGT2A1, UNC13A, UNC13C, UNC5C, USP43, VASH2, VAT1L, VAV3, VCAN, VDR, VEGFA, VEPH1, VIM, VIPR2, VLDLR, VOPP1, VSTM1, VWA3A, VWA5B1, VWC2L, WBP1, WDR49, WDR86, WFDC2, WIF1, WIPF1, WNK3, WRN, XAF1, XDH, XKR4, XYLT1, ZBTB49, ZDHHC9, ZEB2, ZFP36L1, ZMAT4, ZNF275, ZNF331, ZNF697, ZNF704, ZNF710, ZNF804B, ZSWIM5
Column: Table2.xlsx-GES150-Gene

Paper: PMC12695536 (part 1 of 2)
